Gene lists read by software from the paper's tables and supplementary files (Rummagene). Names were converted to human gene symbols, whatever the organism studied; row order is not kept.

Genes (995): INSC, TJP1, KCNMA1, ATXN7L1, STON1-GTF2A1L, ERI1, NDUFS8, GFOD1, CNST, NR3C1, ETS1, THSD4, TCIRG1, CLDN19, MFHAS1, PXK, MOB3B, PLCB4, ANK1, CORO7-PAM16, TNS1, TRIO, NMT1, SPSB1, TAF3, FNDC3B, CAMK2G, RABGAP1L, CLN8, ZFR2, CTSB, PRR5, GRAMD4, EXOC4, FBN1, SLC41A3, BICC1, F2RL2, NLRP1, CDKL3, MAPRE3, C1orf105, PARVA, SMYD3, DOCK4, C18orf32, IQSEC1, PTK2B, ACSS1, NLN, ALDH1A2, NSD3, FSBP, NHSL2, ARHGAP28, USP42, PPM1A, TOP1, IDS, LAMA3, NCKAP5, ZC3H18, PRP4K, SEMA5A, DIP2C, ANKRD44, SAMSN1, ZNF451, MSRB3, MYO5A, PIEZO1, DLG5, SCN8A, SPOCK1, HOXA3, CHCHD3, NFIA, EBF1, CYFIP2, IGF1R, MICAL3, DGKI, ENTPD7, EPHA5, NAALADL2, ARHGAP15, VWA3B, ESR1, USP15, HBG2, SGCE, ADK, ITGB4, RAB30, ICA1L, THADA, C1orf21, KIF26B, RNPS1, WDR25, KSR1, CLASP1, HIPK2, ADGRL3, RASGEF1C, GIPC2, GNB1, SPATS2L, MGRN1, SHB, AKAP12, PTPRO, NTM, CDK14, TEKTIP1, TCF7L2, MTMR9, TEX14, APCDD1, FGGY, PITPNC1, KAT6B, SLC19A1, FDFT1, ITGA2, PTPRQ, ERGIC1, AFF1, SLC38A12, RHOBTB1, PRKCE, SHFL, NR6A1, BMPR1B, PDE4D, KRABD1, TFEC, ARID4B, CLSTN2, TIMM13, ARHGEF3, FAM53B, DTNB, PRDM10, APBA1, ARHGAP22, FRMPD4, SH3RF1, RUNX1T1, CELF4, TSPAN5, SLC67A1, ADAM12, FRMD4B, SERINC5, MBNL1, CHURC1-FNTB, ACLY, CNTNAP2, TRAK1, MAPRE2, GSK3B, WDR37, C12orf75, CCNY, ADAMTS12, SNTG1, CACHD1, RABGGTB, MRTFA, INPP4A, ERC1, SMPD3, NSMAF, HECW2, FHIP1A, WWC3, CCDC40, SOX6, TSNARE1, MAPKAPK3, ARHGAP10, TRPC4AP, MYLK, SGMS2, WDFY1, DENND1A, CCNG2, CAMTA1, TOX2, SH3BP2, KDM4C, NEK6, TNS3, PIK3C2B, PTPRK, ANKRD46, SUGCT, RTN4, TRIM59, RAB11FIP4, RALGAPA2, ZBTB20, SLC1A2, KCNAB2, PCDH9, FTO, LHFPL6, SPON1, TRAPPC9, EEF2, LCLAT1, ANXA4, NID1, NRP2, GRPEL1, DLG2, KITLG, ADGRV1, CLTC, ANO4, PRPSAP1, SMURF1, LNX1, FBXW8, AAK1, GAS7, PRIM2, JPH3, ZNF608, GMDS, SP100, ZFTRAF1, PREX1, ACSL3, PDE4B, ROBO2, ACSS3, PLCB1, TASP1, CROCC, MSI2, CDYL, PDE1C, MEF2C, TONSL, DGKG, TLN2, HIP1, LAMA5, CDYL2, GSE1, GNA11, TXNDC5, TRIP10, TESC, ARID1B, RPS6KA2, WWOX, ZNF423, CHRNB2, IGFBP7, TENM4, FNTB, HDAC9, SEMA3A, COL18A1, PCBP3, RBFOX2, ODAD4, CRPPA, ACACA, TSPAN4, PIGU, ARPIN-AP3S2, SH3D19, PDE4A, CACNA2D3, BMP6, DCBLD2, DCLRE1C, ITGBL1, STEAP1B, RMI2, AUTS2, TBC1D10A, MTSS1, ZNRF2, SHANK2, UNC13B, ZFAND3, NAV1, STPG2, CPVL, MYO5B, MED13L, SHROOM3, DDAH1, ADAR, ABI3BP, TIMM29, EXPH5, ANK3, EPS8L2, FOXN3, KLHL32, FBXL17, RALY, ZNF385B, ARHGAP24, GNG2, ZC3H3, PELI2, ANK2, FMNL2, CREB5, CPQ, RRM1, ITGB1, RETREG1, VGLL4, MAST2, MBD2, GHRHR, SLC44A1, BRD4, FGF7, NOL4L, COMMD10, RPL17-C18orf32, SLC24A3, HERC3, SORCS1, LYN, FZR1, MED27, ABCA1, HS6ST1, LMNB2, ELL, LITAF, STXBP6, PATJ, SMC4, LRBA, ZHX3, CEMIP, GDPD5, STK3, USP25, CENPA, SEMA3D, NTRK3, EXOSC3, KDM4B, MAN1C1, SYNE1, ROR1, ARHGAP6, BCAR3, UGGT1, SGCD, PXDN, DENND3, SLC7A14, HUS1, PCDH7, MINK1, SUSD6, DSTYK, RAD18, MXRA7, LAMC3, STK24, ROCK2, KCNJ6, SIPA1L3, SBNO2, MAMDC2, SLC66A2, HK2, PTGES2, PAM, UBTD1, CEP128, NFATC2, PDLIM5, SAMD4A, TRPS1, AGBL4, NREP, DGLUCY, EFNA5, FIP1L1, TEAD1, C8orf34, CORO1C, ARHGAP18, KCNMB2, SDK1, TTC27, USP31, MAML2, TMEM64, SV2C, STAG1, KATNIP, SCFD2, BACH2, AMZ1, TERF2, MBNL2, LDLRAD4, ACOT9, KLF2, SGIP1, FOXP1, ABLIM2, PHF20, LAMC1, SDK2, CDH4, NR2C2, CDC42BPB, AFF3, SETBP1, SNCAIP, EPHB1, SAMD8, KIF13B, RAD54B, WWP2, MCC, RFX8, GRIN2C, XYLT1, RCOR1, GRAP2, C16orf95, PPP2R3A, ASIC2, XRCC4, MLXIP, FAM110B, RECK, RGL1, USP34, MAP4K4, ANKS1A, STARD13, ESM1, BRF1, ATG16L2, KLHL29, AK5, C1orf226, TPH2, CPTP, GLI2, SAMD12, IL1R1, TVP23C-CDRT4, TTC19, TSHZ2, PPFIA1, INO80, LAMC2, ST3GAL3, CPNE7, COL4A2, SND1, ATXN1, UST, SETMAR, ANKFN1, ITGA1, NEDD4L, MSN, IL1R2, CACNB4, SRBD1, MPRIP, PIEZO2, CCBE1, SNTB1, PAX8, SAP30BP, WNK1, CACNA1C, RXRA, SLC25A37, TOGARAM2, MRPS22, OXR1, CUL3, GNG7, PEAK1, FCHSD2, IRX5, NAB1, FOXO1, CBLB, LRMDA, GPC6, BNC2, PRKN, CHD9, SORCS2, GNA12, PLEKHA5, SPTBN1, CFAP61, LMO7, RAPGEF2, CLIP2, HIF1A, VPS13B, RGS17, FAM171A1, DNM3, TMBIM6, GALNT16, HHIPL1, GLIS1, PLCH2, SLC9A3, PAQR5, ST3GAL6, ABTB2, PTPRD, SUMF1, DNAJC17, ZDHHC14, ARMC9, ROBO1, CTIF, VPS35L, MAGI1, BIN1, ATP2B4, DIP2B, VAV2, COMMD1, RUNX1, KCNE4, HLA-DQB1, TPD52, PITPNM3, PARD3B, PDIA5, GIT1, HNF4A, C1QTNF6, CWC27, PSTPIP2, GPR108, ZNF638, CAMK1D, SLC14A2, MTF1, SKI, TMCC1, NAV2, SYVN1, PDE2A, CCDC6, TBC1D22A, GSG1L, SBF2, PLEKHA7, RUNX3, TGFBR3, CELF2, SUFU, PIAS1, MFSD12, CORO7, CUEDC1, RHBDL3, HPCAL1, COG5, RUVBL1, RNF216, MYO19, JAZF1, PARD3, SGMS1, TMEM273, B4GALT6, NCOA6, TRIM6-TRIM34, VAC14, PLCXD3, CD44, KIAA0825, IFI16, EIF2B5, PLCE1, NSMCE2, CHMP4B, RPS10-NUDT3, GAB2, NRCAM, IQCK, ZPLD1, CHKA, MEAK7, TENM2, AGAP1, MAP1B, MINDY4, MERTK, NFIB, ATP2A2, CELSR1, IKZF2, VTI1A, SPAG1, PCMTD1, SYNDIG1, CAV2, TGFBI, LYPD6, SFT2D1, FYN, RNF144A, GPR75-ASB3, ADGRA2, BANK1, SSBP3, PSD4, PYROXD2, SH3BGR, EML6, ARSB, ZNF618, HTRA3, IQCJ-SCHIP1, LYST, AFAP1L2, ERC2, EXT1, SEPTIN9, MYO10, RAPGEF1, GATAD2A, MLIP, PAPPA2, INAVA, APP, PSTPIP1, RNF43, SKAP2, SYN3, MAPK10, MED31, ADARB1, ITGB2, TWIST1, DKK2, MGA, CDK6, SLC8A1, DPYS, CLMN, MYO1E, ZBTB7C, LRRK1, NCK1, COL23A1, PI4K2A, IQGAP2, ARHGAP8, SNCA, TNIK, NECAB3, SMG6, AGMO, SEMA4B, GALNTL6, SGCZ, SIPA1L1, SORBS2, FMNL3, PACS2, DOCK8, DMD, JARID2, PITPNM2, TTC23, LEPR, ASPM, HBS1L, TBC1D16, NMD3, AKAP6, ATP8B4, DAZAP1, DGKD, PPTC7, GLIS3, IGFBP5, DDX10, PRICKLE2, PDE6B, NOS1AP, GLI4, CMIP, RHOF, STIM1, PAK4, STAG2, LRCH1, TMTC2, PXDNL, AP3S2, LPCAT1, KCNQ1, UBE2W, CCDC12, CAMK4, NIN, LRRC8C, PKP1, MGAT1, MYRIP, DPH6, JPH2, CEP112, TPD52L1, VPS13C, NFASC, LHFPL2, STX8, EXOC6B, SYT6, CHD6, GALNT2, LPP, PRR5-ARHGAP8, FEZ2, ROPN1L, RAP1A, TBC1D4, IGSF21, PKNOX2, FLII, ARHGAP29, MICAL2, ANKRD11, ELAPOR2, KALRN, SLC20A2, RAB27B, SIL1, CD96, SLC45A4, PPP6R3, ZFPM2, SKAP1, CTNNA1, TMPRSS9, PRKG1, NKAIN2, NRG1, MET, CLEC16A, FILIP1L, ATAD2B, COL1A2, RTL5, NPLOC4, HIVEP2, MIEF2, CHN2, STAU2, FOXJ3, ATG7, PSMB7, NR5A2, BMPER, TMEM131, SRGAP3, SYTL3, RPTOR, MYH7B, CRISPLD2, SNTB2, CYB5R2, CHSY1, GRAMD1B, TMCC2, CACNA1A, NSMCE1, ATF6, CYRIA, SMIM13, HRH1, INPP4B, KIF6, RMDN2, ALG14, TMEM45A, ADAMTS6, CSGALNACT1, VRK2, PRKD1, VCL, MYH9, TOX, LSAMP, KLHDC4, ZFP41, HMGA2, IMMP2L, EPB41L5, SLC4A4, COL21A1, SH3PXD2A, EPB41L1, EML4, HS1BP3, BASP1, ARID1A, FHIT, RFLNA, AGT, GNAQ, KCNS3, SIRT5, WDR70, CLDN11, ANKRD33B, ARHGAP26, ATP8B2, LYPD6B, FSTL1, TRIM7, CDH2, FSCN2, PARVB, ASAP2, MGLL, PNPLA7, C1QTNF7, RAB14, TSEN15, MX1, HSF1, RERG, NOTCH1, VAPA, LRRC28, PAG1, PPP2R2C, BAIAP2, CUBN, MTHFD2L, SPATS2, TCF20, PLEC, STARD8, HTR7, ACSF2, SNX29, CHD7, FRMD5, AKNAD1, ETV6, ZNRF1, SLC2A9, CAMK2A, MBD5, LTBP2, FAM227B, GALNT10, KCNJ15, NF1, TBL1X, HM13, ANXA2, MAML3, TANC2, RPL17, RAD51B, PEG10, RORA, ARMH4, ASPSCR1, BBX, ADGRG6, GPR137, TEX2, SSH2, IFT80, METTL8, TULP4, SEPTIN8, OPCML, CXXC5, MRPS25, CDH18, ARAP1, CSNK1E, CRIM1, LRRFIP2, RIC1, HIVEP3, DPF3, MRGPRG, MYO9A, ALPK2, CADM2, OLA1, VOPP1, PKD1L1, TTC8, MCU, SLC27A1, CPNE5, PTPRG, HS2ST1, ECI2, MAP3K4, TAFA5, EGFLAM, ABCA13, ZNF185, CCDC85C, NTN1, CDC42EP3, DYM, PSMA1, COL5A2, CDH11, EGFR, RASAL2, VIT, CALD1, PTGFRN, RBFOX1, PLCG1, TRAF3, EYA2, ZMIZ1, ATP10D, TVP23C, MRPL49, CDH13, WASF3, CUX1, RBPJ, SLIT2, MAP4, MSRA, DIS3L2, HBE1, ACYP2, EHMT1, GALNT1, PARD6B, EXD3, RBFOX3, CMSS1, AKAP1, CCDC88C, ACAP3, EXOSC7, FGFR2, VWF, RFX3, MAPK8, ABCA4, IL16, MGAT5, SLC22A23, RUBCN, WIPF1, UTP4, EGLN1, NKD1, ATP2B2, TBC1D7, BACH1, ACSL6, ERICH1, RBM47, ENOX1, MKLN1, ZFYVE28, VMP1, IRAG1, SVIL, CTDSPL, NID2
Column: aaw7908_Table_S2A_to_S2N.xls-S2A-S2_A_Significant_genes_in_human_evolution
Caption: Table S2A

Genes (318): ADAM7, B3GALT5, ZBTB49, MAP2K5, NPSR1, ESM1, SKAP1, SLF1, ZPBP, ELP3, LRRFIP2, AGPS, VTA1, C4orf36, PRKG2, CCDC88A, MAP4K4, EPYC, WDR19, NEK1, PRRC2C, ZNF148, SCN8A, PCNX1, TRPC4, SLC2A9, RIC1, ZFP28, HNF4A, TVP23C-CDRT4, STAM2, SLC15A5, CALCRL, NLRP1, NOL4, SLAIN1, ELMOD1, FUT9, TVP23C, WARS2, SLC35F1, GPD2, NCOR1, AKAP9, UXS1, TNS3, USP15, TBX15, ABCA3, CYP7B1, CBLB, MDFIC, SKAP2, ZNF470, SEC22A, QTRT2, AK5, PDIA5, FAM13A, SETDB2, GSK3B, NID2, TRPC4AP, INSC, VWC2, ADCY3, PTPN2, DCBLD2, PLEC, PDHX, IFI16, EEA1, ATP10D, GNAQ, NCK1, MCM5, RAB3GAP1, TP53BP1, ALCAM, NF1, MAMDC2, CASR, RYK, SLC12A2, RNGTT, PPFIA1, VPS13A, RAD54B, MYH15, MRE11, CFAP20DC, NCOA1, GPR75-ASB3, TANGO6, SLC39A8, SH3D19, ARHGAP17, TSPAN8, INPP4A, PDE8B, CDH2, SNTB2, XRCC4, CAAP1, ZFAND3, SLC1A6, HS3ST4, IL1R1, UGT2A1, ASS1, CBLN2, PPFIA2, UBE2E3, TRPC3, SPMIP4, CHD6, GPR156, UBE3A, HHLA2, RASAL2, PTPRZ1, ADGRG6, C10orf71, CDH11, ZNF451, MAN2A1, ANTXR2, WDR44, FAM124A, EFCAB11, STXBP4, HS2ST1, POSTN, SLC44A5, CLEC12A, KYNU, PEAK1, ZZEF1, HIP1R, CDCA7L, EIF3E, OSBPL8, TMBIM6, GIGYF2, HLA-DRB5, SUGP2, PKP1, ARID4B, FNDC1, HBS1L, MMS22L, SMCHD1, GPSM2, VSTM4, GNG12, RSRC1, NSMCE2, CEP85L, NRK, ATP6V1H, AKT3, RAPGEF6, TMPRSS11F, ZFR, BRWD1, FTCDNL1, ZFP41, TCIRG1, PLEKHA5, FNIP1, RALGAPA1, MICU1, MIPOL1, ESR2, YLPM1, UGT2A2, PKHD1L1, PCDH11X, CYFIP2, CCNG2, SLC66A2, CDCA2, RFX8, GPR63, SLC41A3, ETFA, CIP2A, MTF2, RBBP8, CUL3, BCL2L1, ST6GAL2, METTL8, RGS17, ANKRD12, PKIB, ENTPD4, LARS2, AQR, TLCD4-RWDD3, KLHL32, MAPRE2, ST3GAL6, SCAPER, TEX14, PARP8, ACSL3, VPS13C, KCNB2, MS4A4E, MCU, MYO18A, FDFT1, ANKAR, RBM26, PDGFD, ADCY5, FIG4, MFSD6, LONP2, LRRC72, ERMP1, LAMA3, MAST2, SGIP1, B4GALT6, ZMYND11, DZIP3, DIP2B, MDN1, RUVBL1, SOX6, PPP1R12A, ACSL6, EMSY, SIRPA, PAQR3, GPATCH8, KCNG2, EFCAB6, CHST10, LRRIQ1, MTF1, DLG5, MYO7B, PIP5K1C, PEX5L, LAMC1, TRRAP, MLIP, RAP1A, ZNF277, HEPH, SULT4A1, OLFM3, PDE6B, CUL1, RABGAP1, MAGI3, SRBD1, ACACA, RBM6, FRYL, CORO1C, CSTPP1, UNC13B, HOXA3, PCMTD1, EMC2, RAP1GDS1, TMCC1, HIF1A, RNF19A, ZNF652, SH3BP2, ANKRD31, SLC35D1, ANKRD34C, PDZD8, CEP120, ZNF346, EML5, ANKRD44, IGSF22, MEF2C, ADGRE3, CALCB, IKZF2, DTD1, ALDH1L1, CNNM2, ZRANB3, RABGAP1L, HMGCLL1, LITAF, DLG1, ZNF675, MTRR, RASGEF1C, MID2, FEZ1, LCLAT1, HM13, CDC42EP3, ASPM, TMCC2, B3GLCT, OPRK1, AMZ1, CLIP4, HYDIN, SPTLC3, ABI2, CDKL3, SH3RF1, SART3, GLI4, NAA35
Column: aaw7908_Table_S2A_to_S2N.xls-S2A-Unnamed_1
Caption: Table S2A

Genes (965): IDS, DNMT3B, RRM1, MAFK, CLEC3B, NNMT, POGZ, TMEM45A, CD44, CLN6, ACSS2, FOXJ3, ATP9B, MOCOS, PPFIA1, RASAL2, SYNDIG1, PAX8, FEZ1, WASF3, OXR1, CPNE7, SPRY4, MAN2A1, DNM3, DNAJB1, PRRC2B, MICU1, GTF2E2, MRPL39, EPHA5, TMEM217, BSX, CARS2, PLEKHA5, COL17A1, MFHAS1, PHLDB1, TFG, GPD2, ARIH1, GSK3B, ATRNL1, TFCP2L1, BANP, TPH2, RERG, AKAP12, SLC25A36, UNC13B, GDE1, EXOSC7, RGL1, CSTA, PTPRE, CORO2A, EEF2, F2RL2, SLC9A3, CD58, UNC5C, SNCAIP, AGPAT3, MXD4, ZNF490, MICAL2, RAP1A, TCHP, HEY1, SPTLC3, XKR6, GNAQ, JPH2, COL1A2, DAGLA, EPOR, GARRE1, CHSY3, CEP68, HSP90B1, RXFP1, MAP3K4, PRIM2, ZNF341, BIN1, C17orf100, COQ2, SAMD8, VWA3B, FSD1L, TRIB3, MAGED1, C15orf62, FMC1-LUC7L2, SEMA3D, PXK, CERS4, HELZ, EIF2B3, CCNYL1, MED24, ATG7, ING1, WARS2, ARL6IP6, PRP4K, MAMDC2, CEP85L, LAMB1, DNAJC7, CEP19, GATD1, LOXL1, ACSBG1, MTG1, ZMAT5, NOXA1, NYNRIN, SCYL1, CYFIP2, BPGM, RTN3, CACNA1A, GNA11, QPRT, RFX8, ETFA, FBXW8, ITGBL1, SH3BP2, SGIP1, PDE6B, FLOT2, BLCAP, RPL17, GALNT1, SF3A2, SNX13, SPMIP4, GABRB3, PTGFRN, TMCC1, PCOLCE2, REV1, RMDN2, LIAS, FHIP2A, ANTXR2, LSM4, NACC1, INPP5B, CCP110, PICALM, LAMC2, TLK1, DLG1, VAMP4, CFAP20DC, FA2H, TSNARE1, UBE2D1, CUEDC1, ALDH16A1, COMMD1, GRIN2D, ALPK2, SNX24, C4orf36, BORCS6, CD96, SIX2, TECR, BAAT, C1QTNF7, LRP5, PIGU, SRGAP3, PITPNB, PIP4K2A, GML, TONSL, PKP1, PTGS1, MAST2, HOXB3, SRBD1, GPR75-ASB3, LSP1, LRRC8D, ARHGAP12, C1orf105, HS2ST1, ISCU, TOGARAM1, CXXC5, GATAD2A, RSPH14, C19orf81, PITX2, GSN, SUSD6, DCP2, GSDMD, ZDHHC14, EXOG, GNG12, MNAT1, ST6GALNAC3, STK4, ZC3H3, CIP2A, TRRAP, RPL7L1, CDH2, SLC7A14, BMX, CNP, APBA1, GPR108, NF1, INKA2, TCIRG1, GBF1, QKI, ESRP1, IKZF2, AP1B1, AFF4, RABGAP1, SUFU, LUC7L2, PPP2R3B, ENTPD4, EML3, CASP8, ANKRD12, RNPS1, DDX19A, SENP8, RIC1, FGFR2, NOX5, ATP6V1E2, RAB14, SERINC5, N4BP1, MORC1, MCU, CALM2, AIRE, CNKSR3, TUBGCP2, ANXA2, ACSF2, SLC43A2, PES1, ARSB, ELF5, KCNAB2, ETS1, TRPV2, DCAF10, LAMA3, HNF4A, CRB1, ANKRD33B, FEZ2, WDR37, SMC2, PAOX, MAPRE3, IL4R, MAN1C1, MDM4, PI4KB, VASN, EMC2, VPS35L, FICD, TNFRSF1A, LPIN1, PTPRO, BEGAIN, CHST3, KIF6, MYL2, AP1S2, MRPL50, USP42, NAT9, PACS1, CCDC81, FAM53B, APCDD1, THRAP3, TBCE, B4GALT6, CBX2, CAPS2, GRAMD1B, GRTP1, TFEC, NIFK, GPATCH8, GRAP2, WDR43, NRAP, PEAK1, ZNF692, FHIP1A, HTR2C, VPS26C, SIAH1, AMZ1, ELL, KLHL28, POLR3H, FGFR1, PHF21A, PTGER2, TRPC4, IRX5, SLC39A8, TVP23C-CDRT4, ANXA3, RAB21, RAD9B, IGFBP5, RDX, FRYL, IDO2, STK24, MATN2, ZC3H18, AOX1, TTC23, AKAP1, NDUFS8, SRCIN1, HEXIM2, STPG4, MFSD2B, ASPM, CCNL1, ELMOD1, NOS3, MAP4K4, PLEKHG7, PXDNL, NPTN, ALDH3A2, ANKRD44, RABGGTB, TXNL4A, SP100, KMT5B, PLEKHA2, NPAS2, SPAG1, GIT2, CBLB, DZIP1, CDRT4, GRIP1, UBE2E3, PKDCC, KMT5A, CLEC12A, LARS2, CDC42BPB, ZBTB49, CLDN14, SLC41A3, HOXA6, SETD5, PTCH1, ENPP2, MORN1, GRHL1, SYT3, AFAP1L2, STK11IP, RBFOX3, PLEKHA8, ELL2, ATP1A1, DNMBP, SYMPK, TXNDC11, TVP23C, INSC, ELP4, RECQL5, ACSL6, RSRC1, MRGPRG, CHCHD3, ZNRF2, CCNT2, SYNE2, PIR, ST3GAL6, YTHDF2, EPAS1, ATP8B2, GRPEL1, SH3BGR, TSC22D2, CHD7, AFF1, CHKA, CRB2, NUP85, TANGO6, PDHX, HOXA3, GSG1L, ADGRA2, XRCC4, RBM39, LCLAT1, RBM6, VMA12, RBBP8, MYO5B, PALM2AKAP2, KSR1, ZRANB3, STXBP4, VDAC2, KLF2, FBLN1, GAK, BST1, PPM1L, TEX14, KCTD19, ARPIN-AP3S2, GPRC5D, VPS13C, HBP1, ACLY, NCOA7, ZNF385B, PLXND1, MFSD6, SOX6, SORL1, SIRT5, PPM1A, AKT2, SEC16B, RHOF, SNAPC3, SDK2, PAK4, RPS10, BZW2, SKAP1, KCNE4, SNX7, DHX35, ASMTL, SLC12A2, RNF19B, ADAM23, BCL11A, RPL24, PSTPIP1, LYST, PARP16, SHFL, TRIM6, POLD3, BRF1, NCOA1, PTH1R, ADAMTS8, TBC1D10A, TRIM6-TRIM34, PHF12, CHADL, EPB41L5, VWC2, MB, KDM4B, PAPSS1, ODAD4, FAM186B, CHSY1, SHARPIN, TFCP2, KMT5C, SLC34A3, FBLIM1, TRUB1, LCA5L, MCM4, EEIG2, VWA2, WDR19, LMNTD2, NDUFS3, MAPRE2, SREBF2, EPS8L2, CORO1C, GK5, LMOD3, CTNND1, ZNF57, CCDC120, SNTN, ADCY3, NSMCE2, RHOT1, DRAP1, RASGEF1C, MTF1, MSH3, IRF2BPL, RAD54B, GFRA1, RPL17-C18orf32, VIT, TRIM7, TMOD3, CIBAR1, SEPTIN8, CYP27C1, ZNF292, HEPACAM, KATNAL2, CHD6, IPO9, PHF20, TMEM44, RPL37, GRB14, FDFT1, TRIM25, SRP72, IL1R2, CEP128, CNBD2, GHRHR, ERMP1, CCDC110, VANGL1, MLIP, CSK, TENT5A, RBM12B, TTC8, NIN, MESD, NEK10, SLC35F6, RHAG, ZMYM2, IFI16, OTOG, RHOQ, EML4, USP15, TMCC2, JAK1, GPR63, P2RY8, SLC5A10, FDXR, CAV2, EPC1, JPH4, CHRNB2, CADM2, MYH15, LRBA, PPM1B, TBX15, SFPQ, ZNF277, DCLRE1C, GNGT1, ADAR, GPR55, LRIG1, PAWR, MAPK8IP1, C16orf95, CRYBG3, TAF4, URB1, PDE4A, MIDEAS, ANO4, CLTC, HM13, PADI4, CHAMP1, IL16, ROCK2, TBC1D2B, ASXL2, ERVFRD-1, ATP7B, PLAC1, CENPM, TAS1R3, UBTD1, JDP2, ZBTB11, TSPAN3, GAREM1, VRTN, METTL8, TM9SF1, PSD4, TMEM131, RFX3, CNTLN, PPP1R12A, ARHGAP17, GPN3, ALDH1L1, NCK1, EMP1, FAM13A, ACACA, SLC10A7, PLEKHA7, CYB5R3, SLC66A2, PCMTD1, CACNA1E, IGFBP7, IDH2, SLC34A1, ASB7, SKAP2, ZNF800, ITSN2, IQCN, UPF3A, DYNC1I1, SNX10, AACS, NARS2, LYRM4, MED31, CNNM1, ZFAND3, CDH11, TAB1, TRABD2B, KLF7, ELP3, SART3, BAHD1, MYL12B, CCDC6, ITM2C, ESRRA, PDIA5, TBC1D4, GTF2F2, AGPS, PBX4, ZNF234, FLT3, FZR1, H3-3B, BDNF, ZNF219, USP9X, LRRC7, ADAM10, LEPR, PTGES2, HBS1L, BRWD1, KLHL32, TMEM80, TNNT3, ARMC9, HNRNPC, GNAZ, CTH, SWSAP1, LRRFIP2, EGLN1, GRIN2C, PATJ, TSHR, DNAJA2, TRIP10, METTL25, INPP4A, MON2, GFRA2, NID2, ARID4B, CDHR2, BCL2L1, CACNA2D2, CRYM, CACNB4, AATF, STPG2, ZNF704, CENPA, RNF216, FBXL17, H1-8, TAB2, TGFBI, KRT15, HRH2, LUM, LETM2, PACRG, INAVA, FRMPD2, SCN8A, EPSTI1, PIPOX, TMEM176A, UHRF2, OSBPL1A, TIPE3, POLDIP2, WBP1L, VPS28, ACSS3, RAP1GDS1, MAGI3, DNHD1, GAB1, TOX3, SLC25A13, RASGRP1, BTG1, EFCAB11, ACOT9, TACO1, DENND3, PEX5L, LRRC28, DMRT1, CHD9, DIAPH3, PTPRU, MPHOSPH9, C8G, PSMA1, PIGW, DLG5, RUVBL1, EPHB1, CTDSPL2, CCDC167, PAX3, DGKD, RYK, SEPTIN4, UBE3A, TNFAIP1, MAP2K5, SMURF1, UBE2B, DGAT1, EHF, CACHD1, HRH1, NIPBL, ATG16L1, CRELD2, ZBTB2, DUSP16, SLC11A2, SPART, TNKS, DCUN1D1, FGG, ACSL3, SMCHD1, ESM1, NFYC, NDUFA10, MTRR, SH3RF1, NFAM1, CLDN11, ZNF436, RBM5, C1orf198, SEC61A1, STRN4, HIF1A, ASPDH, ZPBP, ARMH4, TTC19, UBE2W, PLCB3, MAP3K8, ZNF451, AP4S1, FSBP, FNIP1, MSRB3, PIK3C2B, FBXL2, CCNP, TP53I13, ITGAE, HSD17B12, BAD, CYC1, PARD6B, SORBS3, TEKT3, C18orf32, CTU2, RAF1, ANO1, MINDY1, APOLD1, DSTYK, CCNG2, KCND3, ZNF185, STON1-GTF2A1L, PIP5K1C, GPR156, MACO1, SHANK1, RPS15, JOSD2, KIF13A, PLPP4, CCDC40, FBLN7, UPB1, RTL5, IP6K2, COL15A1, ANKRD46, KIAA0825, MRPS9, COL5A2, PPP2R2C, NAB1, XRN2, DOCK4, UXS1, LIMS1, TMX1, HVCN1, PNPLA8, LARP1, TOP3A, SH3D19, LRP12, MTUS2, RGS17, ECI2, DIP2B, GGA2, EPYC, IDI1, ACE2, NFRKB, SFXN5, LLGL2, SNCA, NLRP1, VWDE, CUL3, ZDHHC9, WWC3, KYNU, TRPC3, TUFT1, PTPA, IFNK, SALL1, UTP4, DDAH1, G3BP1, FN1, MACROD1, STAG2, TMEM232, HHIPL1, HS6ST1, TMBIM6, GOSR2, CREG1, COX7A2L, GPSM2, COMMD10, STARD13, PLCE1, ICE2, LYAR, ZMAT3, FMNL1, CYB5R2, XPNPEP1, EXOSC3, SLC22A15, TERF2, MYO18A, SNTB2, SLC16A9, LITAF, PDIA6, RPS19, ARCN1, CDC42EP3, ARHGEF4, MEF2C, SARM1, TRAPPC10, ACTR3, SH3BP5, PXDN, ICA1L, CDKL3, TPRN, SPINT1, EXPH5, TTL, MRPS25, TAC3, CPOX, KCNJ1, PAM16, SPIRE1, ABCA3, PRPF40A, KIAA0319L, MLXIP, MSH4, ATAD2B, MTMR9, CAMK4, AGMO, CACYBP, PLCXD3, SLC2A9, POLA2, CUL1, DEPDC5, ACTN4, THRA, SHPK, SETD2, C11orf68, AGBL5, HSF1, SOSTDC1, KRI1, RAB35
Column: aaw7908_Table_S2A_to_S2N.xls-S2A-Unnamed_2
Caption: Table S2A

Paper: PMC6892627 (part 1 of 4)
